Gene lists read by software from the paper's tables and supplementary files (Rummagene). Names were converted to human gene symbols, whatever the organism studied; row order is not kept.

Genes (359): MAP2K2 CDK2 DAPK3 PI4KB ERBB3 PIP4K2B MAP4K1 PIK3CD MAP3K11 PRKCD BMPR1A FGR TESK1 CDK16 HIPK4 EIF2AK2 GRK2 MUSK DCLK2 DDR2 IRAK1 LATS1 CSF1R BRSK1 BLK MYLK4 ACVR1B CSNK1A1L PIM3 INSR WEE2 NEK11 SRMS BMX ACVR2B CLK1 PKN1 TGFBR1 MATK MAPK7 MAP3K13 GRK4 WNK4 ROS1 EPHB4 EIF2AK1 TIE1 CLK2 MAK FGFR1 CAMKK1 DAPK1 FGFR3 PRKCQ MAP4K5 CHEK1 ULK2 COQ8A MAP3K19 SGK2 HASPIN WNK1 RET ULK1 PHKG1 MAP3K5 CDKL3 LATS2 PRKG2 AKT2 MKNK1 ACVR2A MAP4K2 CDK18 PIM1 SRPK3 PDPK1 RPS6KB1 NEK5 MAP2K3 PAK4 GAK EPHA4 TBK1 MAP3K15 CIT EPHA7 GSK3B AURKB ANKK1 PLK4 MYLK PIM2 PDGFRB FLT3 PLK1 PIK3CB PAK6 NEK7 MAP3K20 EPHB1 RIOK1 MAPK15 GRK7 LYN NUAK2 SGK1 EPHB2 PLK2 MKNK2 TNNI3K STK35 MAP3K6 CILK1 FRK STK26 STK16 BUB1 LCK STK17A IKBKE EGFR BTK MAP3K1 HIPK1 MAP3K10 SLK CDK13 AXL LIMK1 FER NUAK1 CSNK1G1 SRPK1 MYO3B PKN2 DYRK2 NTRK1 CDK11B MAP2K1 TYRO3 PRKCH CSNK1D TNK2 STK32B BMPR2 PTK6 CAMK4 TGFBR2 MAPKAPK5 CHUK VRK2 ERN1 MYO3A TAOK2 MAP3K3 PIK3C2G WNK3 CAMK2A LRRK2 FGFR4 IGF1R OSR1 PIK3C3 STK3 NEK2 MAPK8 MAP2K4 CAMK2D IRAK4 CAMK2B PIK3C2B CHEK2 PRKX AKT3 INSRR LTK CDKL1 CSNK1E EPHA8 TRPM6 TLK2 PIP4K2C IKBKB PRKD2 EPHA3 TEC PRKD3 DMPK DCLK1 BMP2K CSNK1G3 PIK3CA MST1 MAPK9 MARK3 TLK1 CDK17 EPHB6 FLT1 STK17B FLT4 ERBB2 PTK2B MINK1 CDC42BPG EPHA2 TNK1 MAP2K6 NTRK2 TAOK3 PIKFYVE DYRK1A COQ8B MARK4 STK38L GRK3 PAK2 NEK10 CDK7 PLK3 HUNK STK24 DCLK3 MAPK1 STK33 EPHB3 RIOK2 EPHA6 ACVR1 MAPK10 PRKD1 CDK5 FES ULK3 MAPK3 RIOK3 KIT CDK4 MYLK2 FYN RIPK2 PIP5K1C CDK8 MAP2K5 CDK9 STK11 MAPKAPK2 PTK2 PRKCI GSK3A CSK MTOR CDC42BPB ALK CLK4 ROCK2 CSNK2A1 EPHA5 DDR1 CDK14 MAST1 NEK6 NIM1K PDGFRA CDKL2 RAF1 TSSK1B TEK MST1R CDC42BPA TTK EPHA1 WEE1 NEK1 MAP3K4 IRAK3 TAOK1 CAMK2G RIPK4 SRPK2 ERBB4 RIPK1 HCK STK25 ROCK1 NTRK3 CDK11A PAK5 SYK SNRK TNIK STK10 MAP3K2 HIPK2 MELK CAMK1D CDK15 MARK1 DYRK1B MAP4K3 MAP3K9 CDK3 STK39 ZAP70 MET NEK3 CDKL5 NEK9 TSSK3 PRKCE DSTYK HIPK3 KDR TXK SBK1 BRAF SGK3 NEK4 NLK ABL2 WNK2 MERTK BMPR1B CSNK1A1 PIK3CG MAP4K4 PRKG1 CAMK1G MAP2K7 DAPK2 PAK1 STK32A CASK STK36 MARK2 FGFR2 PKMYT1 PHKG2 PIP5K1A AKT1 GRK1 ITK BRSK2 SIK3 CSNK1G2 PAK3 CAMKK2 AAK1 AURKC ACVRL1 CLK3 SRC CAMK1 SIK2 LIMK2 STK32C CSNK2A2 AURKA
Column: elife-12187-supp3.xlsx-Tabelle1-DiscoverX_Kinase_Panel
Caption: human kinases, using an active site-directed competition-binding assay, showed exquisite binding selectivity for Bub1 (**Supplementary file 3**)  Related to Figure 1.In vitro kinase-selectivity profile of BAY-320. Results are based on an active site-directed competition-binding assay using a panel of 403 human kinases (DiscoverX Kinome Scan, Lead Hunter). Results show ligand binding at 300 and 1000 nM BAY-320 relative to control condition.DOI: http://dx.doi.org/10.7554/eLife.12187.020

Paper: PMC4769170
